Paper: PMC10733660
Source: Rummagene, which extracts columns of genes from supplementary tables. Genes are given as human symbols even where the study used another organism, and not in the table's order.

Column: vdad152_suppl_supplementary_materials_5.xlsx-SNVs-Unnamed_25
Caption: available for WES. The complete list of somatic variants and CNVs is reported in **Supplementary Materials 5**  Click here for additional data file
Genes (1114): UNC13C, WDR72, ABCC4, MAGEC1, NOP53, GJD3, ACTN1, VEGFC, CYP2C19, SPATA9, CDH11, ITSN1, LRRC40, TIAM2, TSKS, MYCBP2, HLA-DQB1, ENTPD6, SH3BP4, LRP1B, PAK4, TEX14, RBM23, SLC38A12, CUX2, CD37, PPP4R3C, CHD6, CARD8, RANGRF, DEAF1, CPAMD8, EXOC3L4, RC3H1, PKHD1, ISG20L2, DNAH7, LYRM7, KNL1, FSIP2, DCAF10, FLT3, CPXM1, PPFIA4, COL7A1, SLC34A3, CHD2, CPN1, SPAST, PCSK4, TAB1, PDE4DIP, PLCL2, PCDHGA9, NYNRIN, REEP4, ZNF268, PKD1L2, HS3ST3A1, SMPD4, SLC24A4, PSD4, SKOR2, CPED1, LIFR, PARM1, MTNR1A, SLC4A11, HOXD9, ZNF830, TFPT, NLRP14, PHF21B, NBEA, PLA2G15, SOS2, PIK3C2B, KPTN, C1GALT1C1L, DCHS1, MGAT4B, ADISSP, ITGAV, ATOH8, PRR12, FBXW4, SLX4, OR2L8, ABCC10, TNFRSF18, ENDOV, UTP6, CCDC87, P2RX5, CPLANE1, MYL3, STX16, TRPM1, KRT81, PPWD1, SLC9A9, NRAP, ROCK1, CEP104, PRPH2, CCSER2, NNT, CYFIP1, AATF, USP44, SLC27A3, CEP83, KCTD20, KLF7, SULT1C4, ECE2, NUP153, SPATA31D1, INTS13, CACNA1H, ATP11B, KCNC3, SPTB, ABHD3, MSR1, FLG, DCBLD1, LILRA6, NUP98, PDE4A, PLD2, LAMA3, PCDHGB4, PLXNB1, LOXL1, SERINC5, FAM110C, FOXO3, NKX2-2, DKKL1, PRG3, SRRM4, ZNF200, ERICH3, CELF2, B3GNT5, FFAR4, ANKLE2, GP5, PCDHB8, C3orf80, OR10J1, LOXHD1, SMG7, MUC19, SNAP47, GRAMD2A, WDR17, TNFSF9, ASMT, PLCL1, RPL26L1, ATP1B2, CATSPERD, ATP7B, MAP7D1, PARPBP, MYO15A, HIVEP3, HOXD1, SULF2, C1orf210, HASPIN, TMEM145, EAF2, TPST2, C6orf62, FLT1, ACTR3, ABCG8, ZNF521, ALDH4A1, ANKRD62, ASB5, SPTLC3, IAH1, DSCAM, MICU3, JAKMIP3, IL17RC, CCDC54, ICAM2, PTGES3L-AARSD1, JMJD4, TDRD15, GPR152, HAUS8, ZNF831, MICAL2, PIKFYVE, TNNI3K, ZNF419, AGAP6, DNAAF9, IQCF6, PRPF38B, SLC39A9, CCDC28A, OTOF, SPDYE1, SLC7A11, LARP1, FAM227B, MAPK8IP1, CADM2, WWOX, KRT80, ULK4, SLC35G3, ALDH1A2, OR4L1, CNTNAP4, P3H4, FCHSD1, CCDC92, FA2H, BARD1, DAPK1, TTC7B, KCNH7, NCKAP1L, CCDC18, TNFRSF11A, MEIOC, COL6A3, NF1, MYBPC2, NOMO1, LONRF1, PNPLA3, HMCN2, POLDIP3, TPSG1, SAMD14, OR5M11, GRIFIN, LUM, ME1, DRD2, CDC42EP1, F2R, DHX34, TRIM37, BEST3, STARD6, GLOD4, AURKAIP1, LRRC8A, TSPAN15, LTBP4, LTK, PCLO, LAMA5, RHBG, ATN1, POU6F2, KRTAP12-2, TCEAL6, RHBDF2, MTAP, SLFN11, SLITRK6, ZNF439, RNASEL, GINM1, ANKRD61, GP9, ATP4B, TSR1, TMEM184C, IER5L, COL5A2, RPL3, TUBGCP5, ODAD3, RSBN1L, MYH7B, IFI16, COL4A2, TIFA, SYNCRIP, PTPRR, NAALAD2, OR10G3, AQP3, LRTM2, FANCM, CYP39A1, MAP1A, CHST9, DDX11, MTMR4, FOXD1, CDH16, ERAS, AMY1C, CD109, ACKR2, RTL1, OR5AC2, RANBP2, GIN1, OR10G4, ANK1, ARMH1, DBH, OR14A2, DENND2A, DIAPH1, FMO1, TAPT1, POLRMT, FOXD4L3, LIMS1, SPTA1, GLG1, ZACN, PPEF2, EIF3H, TSLIG2, PDE4B, MYO5A, ABCA2, DMRTA1, LRRC37B, S1PR4, ZNF687, TRRAP, ANO4, SCARB1, OSMR, KCNK4, CCT7, RFX8, ZSCAN18, POMZP3, CSRNP2, SIGLEC9, CYP4A11, TNRC6C, CCDC137, CDH23, TTC21B, RRBP1, FAM186A, PDZRN3, ZBTB38, ATP12A, SLC27A5, ELAVL4, CSPG4, KIF26A, TRABD2B, OR10J4, LONP1, MEP1A, UGT2B11, PIF1, SPATA1, PLXNA1, EFL1, TRPM2, DENND3, PCDHGB2, METTL21C, GAB4, PON2, DCUN1D2, FASTKD5, C22orf42, S1PR1, SLC7A9, PCDHGA3, BTBD8, OR4Q3, STRN4, DDX19B, FGF6, CASR, ATAD3B, MAGEA6, SHCBP1L, PKDCC, UBR4, FAT4, ABHD13, AGMO, STAM2, ETV3L, PPFIA3, CFHR5, ERBB2, MED23, MYO5C, NT5DC2, GANAB, EPPK1, CCDC62, ZNF418, ATAD3C, WDFY4, TGM3, DMXL2, ZCCHC3, BCL2L12, ESS2, B3GNT9, XIRP1, MSI2, TRIM44, MICAL3, RFX4, LIPI, SCNN1D, DEPDC5, RYR2, UROC1, ZDHHC20, SLMAP, PDZD8, ZNF782, MRPS5, SIK1, TUBB1, VGLL3, NOTCH3, AHNAK, PARP15, PISD, NPHS1, ZNF701, SLC22A15, NELFCD, GREB1, ABCG2, TNFRSF1A, DHRS4, TRUB2, SREK1, LINGO4, XDH, IGFBP5, OR10A3, TUBGCP3, MYOG, SAFB, MBTPS1, WNK1, HERC1, ALCAM, CRHR1, UNC13B, MYPN, ZBTB17, ACE, AQR, TRPV1, ENAM, TMEM259, PRTG, SMPDL3B, PNPLA7, MAEL, FCGR2A, GRIN3B, LPIN3, GBP6, DCBLD2, CPEB3, MNT, MOGAT1, C16orf90, BLTP2, SYPL2, ENTPD7, SERPINA1, CCDC12, LMOD3, ACAN, NPBWR2, SETX, ZBP1, CAPN14, FLRT2, AZIN1, PCDHA5, RFTN2, CACTIN, FAM3D, CEP68, SNPH, FNIP2, RYR3, GALNT5, CHAT, RBM12B, TTLL10, IQCB1, ANKRD24, LAMC3, NLRP13, RBM8A, EP400, NBPF20, DNAH2, GLIS3, PAQR5, VAT1L, NRK, MTIF3, EP300, OR10A6, RAB11B, RNF40, ADGRG1, ADAM18, SLC4A1, DLX5, ALPK2, PLPPR2, MC4R, ZNF780A, TP53, ZFHX3, PCDHA1, ADAM19, PALB2, MTREX, ADGRL3, FFAR2, TSPAN4, PHPT1, EXOSC10, EPHA3, PAN2, HR, ZSCAN22, PER2, UCK1, WHRN, ANKRD50, RABGEF1, CNTNAP1, ZNF726, TTI1, ADGRV1, TRAPPC11, CPB1, IGF1R, NECTIN2, JRKL, SYF2, TNN, PTPRT, SERPINB11, FAM222B, KDM5B, LRRC4B, TMEM278, STXBP5L, QRFPR, XPC, TRIM8, EHBP1L1, FCRL5, TSPAN1, PSMB11, DOT1L, TEP1, PCDHGA6, KSR1, PLCG2, NEK5, TCF21, H1-4, SBSN, RASAL1, PTPN13, PARD3B, ELMOD2, ARMCX5, SPATA31G1, PPP2R2C, EXOC7, MN1, GPR63, LPA, SRD5A2, OR2T4, RNF169, ZGRF1, NID1, MPPE1, ZNF551, SFSWAP, TSNARE1, IFFO2, SCRN3, NEB, ZNF816, SLC5A4, TAPBPL, MGME1, RNASEH2A, TLX1, DCLK3, NUAK1, TAX1BP3, WDR49, CCDC88B, POM121L12, PLCH2, SLC38A10, SAMD4A, ABO, OTC, FSCN2, TTN, MROH9, GPCPD1, MRC2, PCDHB6, FPGT, SYTL2, SPG7, DNAH12, ITPR2, TNFRSF14, SYCE3, MYO15B, ADAM11, ZNF496, GATB, CATSPER3, ZC3H12D, GMIP, CHFR, TTLL2, MASP2, SPTSSB, PRKAG3, LRTM3, SEMA4D, MT-CYB, SLC25A36, VMA12, TMC6, PCDHGA5, PUSL1, CIB2, GABRR1, YTHDF2, MANEA, PGAP1, TSPOAP1, DCP1A, NID2, IQCE, SERINC1, ACACA, CARMIL2, MIB1, SPEF2, SLC16A8, HAAO, ITGA6, MYO5B, RASIP1, ABCA4, USP17L1, CFAP44, TPX2, FZD6, ATAD3A, C4orf54, H1-7, TMPRSS15, NUP210L, MLYCD, HDAC7, SLC5A10, EPS15, OR2C1, PPARGC1B, MAST4, MAN2B1, SLC45A4, TSPYL6, ASB13, RPL32, OR13C8, SYNE1, NISCH, EEF1AKMT1, FOXD4L1, ADAM32, GUCY2C, CPSF4, FRAS1, PLA2G2A, RIMBP2, GALR2, SGSM2, GALNT10, DNAJC13, CIZ1, ARMC3, HP, SNX4, LAMA2, GJB2, GSG1L, LAMB2, FHL5, CEP72, ADAMTS5, ICA1L, PRAMEF26, ZNHIT6, ZBTB7B, CRAMP1, ACOXL, PDGFC, SH3RF3, PAX3, APOB, ARAP2, GOLGA6B, URGCP, GLDC, MTTP, GNB5, WDR3, TPBG, PLEKHH2, MYOM2, TGM1, SNX32, YIF1A, DCSTAMP, SLC6A18, VASN, MACF1, NETO1, TET2, PSEN2, AMOTL2, LOXL4, PRPF8, GABRA4, HELZ2, SSX4B, SSH3, SLC9A4, DSE, DPP7, SLC24A3, PIEZO1, AMPD2, GRIK5, C1orf174, OR13G1, MEIS1, ZNF541, EVPL, ZFYVE16, KLHDC9, IQCH, TMEM186, RERE, SEZ6L2, CD72, SAMD13, PCDHB16, GGT5, KIF13B, PLEKHG1, UBE3A, CEACAM6, SLC10A1, C10orf53, PXDNL, LAMB3, SPATA31F1, FGFR3, PGLS, FURIN, TTC6, H3C13, PHKA2, PALLD, SDF4, AHCYL2, GNAI3, CSMD1, ALDH5A1, ZNF598, ZSCAN5B, ZFHX4, CFAP418, TRPM3, MT-ND2, MEX3B, ZBTB39, HSP90AA1, PALM3, MSH2, SLC1A7, PDIA2, AIPL1, PARP9, ANKZF1, PTGIR, PTPRK, HEATR3, TMEM258, ATP6V0E2, MIS18BP1, PSTPIP1, NDRG2, ETFBKMT, CSPG5, OR2L5, PEDS1-UBE2V1, ARHGEF17, PLEKHG5, FAM117A, MXRA5, PAX4, HK3, COL4A5, ASPH, ATRN, TNFSF18, PTPRD, SLC29A4, ITGAL, CDH6, RNPEP, HEBP1, RALGPS2, SPARCL1, PREX1, ACAD9, NFIA, DNAH17, TUBB4A, ANAPC1, IL27RA, SLC34A1, AQP5, GCLC, CBFA2T3, ZNF654, LIPE, FANCF, KBTBD6, IFNLR1, MRS2, RNF213, RIPK4, MED13L, CUL9, MUC4, POTEF, ASB10, SLC9B2, USH2A, EML6, PSG9, HTR2A, LRIG1, TTF1, FSD1, NLRP1, MROH8, CR1L, EPS8L1, ZNF484, UBE2J2, EPB41L5, MYO1E, FKBP9, KIAA0586, NBEAL1, ZNF780B, MEAK7, FAM120A, ARFGEF2, MYH2, CEACAM19, MFSD12, HIC2, DCAF1, HAPLN3, ITGAM, ZNF791, CRYZL1, SLC17A4, SAMD3, FAT1, CPNE2, GALNT14, OPN1SW, WDHD1, PEBP4, NKD1, MPI, NFATC1, NBEAL2, CYB5R5, ZNF438, RPL3L, MYH1, TIMM44, ENTREP2, CUX1, TSC22D1, ZXDA, SCRT1, LGALS3BP, ARHGEF28, PCDHGA8, GBF1, TDRD12, GCSAM, APLF, CARMIL1, BMP2, GNS, CHD4, JMJD1C, TBC1D3, ADGRG6, TYW1, ATP2A3, PITPNM1, IRS1, LRRC10, OXER1, CHST7, OBSCN, STN1, UNC13D, BCL2L14, CDC25B, FAM194C, NINL, SCAF11, KCNJ11, ZNF730, SLC39A2, TLN2, ZC2HC1C, FBXW5, ZNF888, TREH, CDC20B, PCDHGB6, RALGAPA1, PRSS38, PKD1, CTNND2, TRIOBP, PCDHA12, CLDN6, CACNA1I, WTIP, MARVELD2, CKAP2, R3HDML, MYSM1, EGFL7, FRMD3, GOLM1, ZNF746, CR1, DHX9, CRADD, CEP350, RBM6, MUC16, FNDC1, TLE3, DPP4, MUC12, MRPL9, SLIT2, CD300LF, SLITRK2, ZNF813, SSC5D, SLC6A17, SPATA31A7, MET, INTS6L, CBLB, SCRN2, FAM13A, ANKS1B, TMEM252, ZNF507, KRT32, BOC, IRS2, PFKM, CTPS1, NTN1, DPY19L1, CYP27C1, PARP2, ARHGEF10L, SOHLH2, ZNF615, TAS2R10, HIPK2, DRC1, CEP192, EPHA2, ATAD2, SELENOO, PTPRQ, OLIG1, CFAP92, CELSR1, PTPRB, FANCI, SNRK, RLN1, SRGAP1, INTS11, PGBD2, NUP58, FBLN1, KMT2D, PAPLN, ACOT7, DSP, DNAH9, OR6C75, ZBTB6, TBC1D12, TNFRSF12A, ALG11, EVX2, AGL, TRPV4, MDN1, MMP19, TDRKH, TBX15, POM121, RPN2, PARP4, KIAA1210, EIF2AK1, USF3, ALPK3, SORT1, SLC5A1, KAT5, DPP8, CFAP57, BTD, RPAP1, COG1, TEX2, KIAA2013, PCDH17, IFRD2, NLRP6, GRHL3, ZBTB14, DACT2, PARP14, PGP, SLK, NSD1, BTF3, CNMD, TFDP2, IFT54, CD82, MT-ND4, MAPK8IP3, E2F7, TMOD4, GPLD1, SF3B1, ADAM20, PLEK, OR5B17, CFAP65, GNAT3, ERV3-1, PCDHGB3, TTC24, LDLRAD1, GLCE, ZNF469, ZNF318, PTK7, NWD1, LRRC69

Column: vdad152_suppl_supplementary_materials_5.xlsx-CNVs-Log2_values_CNV_analysis
Caption: available for WES. The complete list of somatic variants and CNVs is reported in **Supplementary Materials 5**  Click here for additional data file
Genes (15): CDK6, PTEN, CDKN2C, MDM2, CDK4, CHD5, RB1, TP53, KIT, NF1, MET, CCND2, PDGFRA, PIK3CA, EGFR

Column: vdad152_suppl_supplementary_methods.docx-0-Protein
Caption: normal goat serum (5%) for 60 min. Sections were stained with primary antibodies overnight (**Supplementary Methods**)  Click here for additional data file
Genes (12): CDK6, TP53, SALL2, EGFR, POU3F2, CD274, CA9, PDGFRA, CD44, CDKN2A, GFAP, CD24
